Paper: PMC11048483
Source: Rummagene, which extracts columns of genes from supplementary tables. Genes are given as human symbols even where the study used another organism, and not in the table's order.

Column: biomedicines-12-00748.nxml-Table_3-Parameter
Genes (23): CXCL9, MIF, IL9, IL7, VEGFA, IL6, IL10, IL1RN, TNFSF10, IL17A, IL15, CCL27, HGF, IL18, CCL5, CCL2, LIF, CXCL10, IL3, KITLG, IL2, CCL7, IL13
